Paper: PMC6469379
Source: Rummagene, which extracts columns of genes from supplementary tables. Genes are given as human symbols even where the study used another organism, and not in the table's order.

Column: IJMR-148-100.nxml--S100_protein
Caption: molecules. Activated S100 proteins perform all cellular functions by both extracellular and intracellular methods (**Table I**)  Functions of S100 proteinsS100A1S100A2S100A3S100A4S100A5S100A6S100A7S100A8S100A9S100A10S100A11S100A12S100A13S100A14S100A15S100A16S100BS100GS100PS100Z
Genes (19): S100A8 S100A5 S100A9 S100A16 S100A11 S100A1 S100A3 S100P S100A14 S100A12 S100G S100A7 S100A10 S100A4 S100A2 S100A6 S100A13 S100Z S100B
